Gene lists read by software from the paper's tables and supplementary files (Rummagene). Names were converted to human gene symbols, whatever the organism studied; row order is not kept.

Genes (6): ACTA2 COL1A1 ELN FN1 POSTN TXNDC5
Column: 41467_2020_18047_MOESM4_ESM.xlsx-Fig_5-Relative_Protein_Expression_1

Genes (5): COL1A1 FN1 POSTN TGFBR1 TXNDC5
Column: 41467_2020_18047_MOESM4_ESM.xlsx-Fig_8-Relative_Protein_Expression_1

Genes (21): AGR2 AGR3 CASQ1 CASQ2 DNAJC10 ERP27 ERP29 ERP44 P4HB PDIA2 PDIA3 PDIA4 PDIA5 PDIA6 PDILT TMX1 TMX2 TMX3 TMX4 TXNDC12 TXNDC5
Column: 41467_2020_18047_MOESM4_ESM.xlsx-Supplementary_Fig_13-Unnamed_1

Genes (16): AGR2 CASQ1 CASQ2 DNAJC10 ERP29 ERP44 P4HB PDIA2 PDIA3 PDIA4 PDIA5 PDIA6 TMX1 TMX2 TMX4 TXNDC5
Column: 41467_2020_18047_MOESM4_ESM.xlsx-Supplementary_Fig_13-Unnamed_12

Paper: PMC7449970
